Source: Rummagene, which extracts columns of genes from supplementary tables. Genes are given as human symbols even where the study used another organism, and not in the table's order.

Genes (31): ACO2, AR, ASPM, CC2D2A, CEP135, CHD7, COL4A1, CPLANE1, DLL1, FAM111A, FGFR3, KCNQ1, KMT2A, L1CAM, NOTCH2, OCA2, OCRL, PDHA1, PEX6, PIK3CA, PPP1R12A, PTPN11, RARS2, SMC1A, SMS, TCF12, TMEM231, TMEM67, TREX1, TSC2, VANGL2
Column: v1.xml-TABLE_1-Gene; v2.xml-TABLE_1-Gene

Genes (103): ACO2, ADCY5, AKT1, ALG3, AP4M1, AR, ARID1A, ARID1B, ASPM, ATAD3A, ATRX, B3GALNT2, B3GLCT, CCDC22, CEP135, CEP85L, CLTC, COL4A2, CPAP, CPLANE1, CPT2, CRADD, CSPP1, DCC, DHCR7, DLL1, DNAH5, DNM1L, DYNC1H1, EFTUD2, EP300, ERCC2, FAM111A, FAM20C, FANCC, FGFR3, FKRP, FLNA, GCDH, GFAP, GJC2, GRIN2B, HIVEP2, HRAS, HUWE1, IFT54, ITPR1, KCNQ1, KIDINS220, KIF1B, KMT2A, L1CAM, LAMC3, MED12, MID1, MUSK, NBN, NF1, NID1, NMNAT2, NOTCH2, NOTCH3, NPHP1, NSD1, OCRL, PAFAH1B1, PEX1, PEX2, PEX26, PEX6, PIGN, PIK3CA, PIK3R2, PNKP, POMGNT2, POMT1, PPP1R12A, RARS2, SBDS, SCN2A, SCRIB, SHH, SIX3, SMC3, SMS, SON, SOX2, SPECC1L, STAG2, STIL, TAF1, TAPT1, TBC1D32, TCF12, TCF4, TCTN1, TCTN2, TK2, TRAIP, TUBA1A, VANGL2, WDR81, ZBTB20
Column: AOGS-9999-0-s004.docx-0-Table_S2_Genes_and_disease; AOGS-105-1950-s001.docx-0-Table_S2_Genes_and_disease

Paper: PMC13394886
